Paper: PMC12891661
Gene lists read by software from the paper's tables and supplementary files (Rummagene). Names were converted to human gene symbols, whatever the organism studied; row order is not kept.

Column: 43856_2025_Article_1363.nxml-Table_1-Target; 43856_2025_1363_MOESM1_ESM.pdf-1-Unnamed_1; 43856_2025_1363_MOESM1_ESM.pdf-2-Unnamed_1; 43856_2025_1363_MOESM1_ESM.pdf-3-Unnamed_1; 43856_2025_1363_MOESM1_ESM.pdf-4-Unnamed_1; and 1 more
Genes (10): ARL5B, CREBBP, GDF15, LEAP2, MMP12, NOTUM, NPPB, REG3A, TNNT2, VOPP1

Column: 43856_2025_Article_1363.nxml-Table_2-Target
Genes (6): GDF15, LEAP2, MMP12, NPPB, REG3A, VOPP1

Column: 43856_2025_1363_MOESM1_ESM.pdf-9-Unnamed_1
Genes (5): GDF15, LEAP2, MMP12, REG3A, VOPP1

Column: 43856_2025_1363_MOESM1_ESM.pdf-10-Gene; 43856_2025_1363_MOESM4_ESM.xlsx-SD_2-protein; 43856_2025_1363_MOESM5_ESM.xlsx-SD_3-Unnamed_4
Genes (11): ARL5B, CREBBP, DNAJB9, GDF15, LEAP2, MMP12, NOTUM, NPPB, REG3A, TNNT2, VOPP1

Column: 43856_2025_1363_MOESM3_ESM.xlsx-SD_1A-label
Genes (10): ARL5B, CREBBP, DNAJB9, GDF15, LEAP2, MMP12, NPPB, REG3A, TNNT2, VOPP1

Column: 43856_2025_1363_MOESM3_ESM.xlsx-SD_1B-Target; 43856_2025_1363_MOESM3_ESM.xlsx-SD_1C-Target; 43856_2025_1363_MOESM3_ESM.xlsx-SD_1D-Target
Genes (7): ARL5B, GDF15, LEAP2, MMP12, MXRA8, NOTUM, VOPP1

Column: 43856_2025_1363_MOESM3_ESM.xlsx-SD_1B-EntrezGeneSymbol; 43856_2025_1363_MOESM3_ESM.xlsx-SD_1C-EntrezGeneSymbol; 43856_2025_1363_MOESM3_ESM.xlsx-SD_1D-EntrezGeneSymbol
Genes (12): ARL5B, CREBBP, DNAJB9, GDF15, LEAP2, MMP12, MXRA8, NOTUM, NPPB, REG3A, TNNT2, VOPP1

Column: 43856_2025_1363_MOESM5_ESM.xlsx-SD_4-Unnamed_1
Genes (5): GDF15, LEAP2, MMP12, NOTUM, VOPP1

Column: 43856_2025_1363_MOESM5_ESM.xlsx-SD_4-Unnamed_3
Genes (8): DNAJB9, GDF15, LEAP2, MMP12, NOTUM, NPPB, REG3A, VOPP1

Column: 43856_2025_1363_MOESM5_ESM.xlsx-SD_5-Unnamed_3
Genes (5): GDF15, LEAP2, NOTUM, NPPB, REG3A
